Paper: PMC4738337 (part 1 of 3)
Gene lists read by software from the paper's tables and supplementary files (Rummagene). Names were converted to human gene symbols, whatever the organism studied; row order is not kept.

Column: ncomms10421-s4.xlsx-hIC1_vs_hIC2-GSymbol
Caption: Supplementary Data 3Comparison between mIC and Mb (mIC vs Mb)
Genes (1245): SIGLEC1, BIRC5, PABIR3, EPDR1, CXCL6, GLI2, XK, EHD4, TRPM3, NRARP, DLX1, CPVL, SERINC5, GTSE1, RAB1B, RADIL, SLA, DOK6, PRAG1, CENPM, DYSF, IFI27, MSN, RBFOX2, CHST15, PTX3, IL10RA, POU3F2, PNP, EPHA4, NMB, APLP1, FUT8, ANO5, FPR1, GCNT2, TUFT1, NR1D2, SREBF2, EPAS1, PLSCR1, NAPRT, CXCL12, LAPTM5, CFAP96, AMN1, ADGRF5, MICALL2, EGR2, NDNF, TMEM39B, TNFSF13B, BEX5, NT5DC2, AVPI1, DUSP23, SPINT2, NEU1, ACCS, ITPRID2, PAWR, CCDC150, CFAP44, AADAT, HK1, KLHDC9, CDCA8, ZNF804A, PLK3, ZEB1, TMEM64, TMC5, CLSTN2, MN1, ITGB2, CXXC4, MTHFD2L, ADD2, FHOD3, ICAM2, FBN1, RFX4, MEGF10, ABAT, SRPX2, RBP7, NXPH1, PPIC, S100A6, CCDC28A, CLMN, HES5, CORO2B, MCM5, ITPKB, SAP30, IRX2, KCTD15, CELSR2, ATP8B1, CKB, INSYN1, IGFBP3, GIMAP6, GPR160, FZD2, PCDH17, ZNF501, PELI1, SYNE3, TLCD4, IGF1, TPM1, DUSP4, HLA-DPA1, LY75, P4HA2, ANXA4, MLLT11, LRRCC1, NR4A2, SHC3, PPP1R3B, CNKSR2, DCX, L3MBTL3, TMEM220, FGL2, RSAD2, ZNF418, RGS20, IGFBP6, LCA5, SRGAP1, ILDR2, BCL11A, PCDH8, NR2F1, SNX14, HERC5, GRK3, LMO4, GLRX, TMEM116, CTSH, GLIS3, ZKSCAN2, KLHDC8B, SUSD5, GYPC, GINS3, DGAT2, SERPINF1, SOD2, MS4A6A, ZNF300, CRYAB, SGMS2, HSPB8, FGF8, SEMA3E, PTCH1, GAS2L3, PLPPR4, LRRC17, ARL9, LY6H, EPHB3, SKA1, ATP6V1C2, NEDD9, ENPP5, SLC30A1, CSRNP1, PGBD3, ZBTB9, GRAMD1C, TMEM35A, ZFP36, CD83, WNT5A, DISP1, MPC1, SDK2, GLMP, TMEM35B, ZNF548, PDE1A, ST3GAL5, PLAAT3, TAF4B, KIF9, RGMB, IL17RD, B3GLCT, CFAP70, AGTRAP, COL26A1, THRB, DRAXIN, CSRP1, PLP2, JMY, ECHDC3, TPK1, PRND, COL5A3, MAMLD1, FGF12, MYL9, HFM1, GPX7, TM4SF1, CAV1, IFIH1, FAM174B, DUSP1, PNPO, NDRG4, CACNB3, DNAJC15, HEXB, KHDRBS3, CD163, ECM2, KLF2, UVRAG, ARSD, GLI1, FNDC4, CHML, TMEM8B, CAST, FEZ1, STARD13, CD52, TNFSF10, PROM1, SLC1A3, TTYH1, TFPI, FOLR2, BCL7A, MGP, SRGN, ASRGL1, CCL18, ZNF430, CGN, OPTN, PTPRZ1, CYB561, ADA2, CSF2RB, MAP7, PROCR, C1QA, INAFM1, DNAAF4, RDH10, CLDN10, RAB38, CFB, HLA-DMB, CALB1, PPM1E, DPYSL5, MEIS2, MSRB3, COCH, CCL5, RASSF3, MSX1, SACK1D, GNAI1, TUSC3, GLDC, SLC35F2, KATNIP, DDX60L, ALDOC, GPHN, MYOM1, TC2N, ZNF462, PSMB8, MAP3K8, GADD45B, ITGA7, GPX3, MAGEL2, NPTX2, TAF5, FOS, ZNF185, NEDD4L, FRMD4B, PTER, FLRT3, TTC23, TCF19, TUBGCP4, ZNF124, OLFM1, ITPR1, PMF1, ADAMTS1, RASA2, MAPK10, SCRN1, ZNF738, CITED1, QRFPR, ETS2, LYZ, PIK3C2B, SLC6A20, FOSB, CYSTM1, TNMD, TYROBP, MIPEP, ST6GAL2, DNAAF11, DET1, SLC25A1, ADSS1, CDH11, GUCY1B1, KLHL29, EOGT, ACTRT3, PI15, KCNK1, ITGAM, MYO10, TTYH3, SAXO6, SEMA5A, TNNC1, PIP5K1B, ITPR2, ZNF397, DDX60, HLA-DQA1, SLC7A6OS, LIMCH1, DDIT4L, GAS2, GRAMD2B, FRMD4A, MYRIP, MNDA, CFAP69, NLRC5, C1R, IFIT1, PCOLCE2, RBM47, RNF180, COMTD1, FLT1, RNASE6, TLCD2, TGFBI, SEMA5B, PARVA, MAN1C1, MYBL2, GATA6, ZNRF2, LMCD1, CCR10, SORCS3, ARHGAP45, PKIA, TM4SF18, RAB11FIP1, TBC1D9, RABGAP1L, SIGIRR, OCIAD2, UNC119, HJURP, ARHGAP44, LEAP2, PITPNM1, MT1F, PTGFRN, MAL2, P2RX4, OCA2, CCDC15, ME3, PYCARD, TRHDE, CIB1, PARP14, SNX25, VANGL2, TP53RK, RPS6KA1, LSR, CXCL16, PLAC9, SERPINB1, CTSZ, HES1, FZD1, ZNF711, SOX1, COL8A2, CCL4, PTN, TREM2, PRNP, PNPLA4, CLIC6, NHLH1, FRZB, UBE2E2, PEG10, PCDH10, PRSS23, GDF15, TRIM2, MEIS1, SLC7A7, AUTS2, ST18, CDKN2C, FUCA1, EFEMP1, MEX3A, CNTN3, TSC22D3, HLA-DRA, NR2E1, TNNT1, GBP1, KCNT2, SLC30A10, SCN3A, SLC35F5, ALOX5AP, ZFHX4, NOG, BOC, ESM1, HSBP1L1, PTPRC, TSPAN4, GALNT10, RSPO2, MYO5C, CCDC77, FAT4, ELL3, NOVA1, EGFL7, IPCEF1, PLEKHH2, NEXMIF, NID2, CRIP1, HTR2C, ANKRD37, SSBP2, ANXA2, MX1, CCDC3, HBEGF, AFAP1, ACADL, SH3GL3, FBLN7, EXPH5, APLP2, CARD6, TFPI2, CRB1, RASGRP3, SUGCT, CCDC24, ABHD2, GBP2, LRRC8B, STMN4, FBXO6, SRPX, CYYR1, RAI14, PCDHB14, LRP10, PPP1R1C, LTB, MUC1, CYBB, PIAS3, PPFIBP2, PHF21B, SHC4, BEND3, MSX2, JCHAIN, CFAP263, PAQR8, DNAJB9, MATN2, MICA, SH3KBP1, AURKB, C1QC, WSCD1, PTPRG, CXCL1, ZNF510, FAM149A, SAMD5, CALML4, TRIM22, RYR3, RSPH1, HLA-B, MDH1B, NFKBIZ, RASSF2, FAM110C, NHSL1, THSD7A, ST8SIA5, GSG1L, TAP1, B9D1, SLC22A15, LPIN2, LRP8, INPP5K, PPP1R14C, IER3, S100A8, GLB1, NFE2L3, STMN2, ST3GAL1, CCK, KIF21A, MRPL35, PJVK, PKNOX2, ARK2C, UPP1, TICRR, PIERCE1, HS3ST2, ERCC6, CLUL1, LNP1, OTX2, ZFP69, KCNG1, VAMP8, RNASE1, HLA-E, ABHD14B, PARP12, STMN3, TET1, NUDT10, KIF15, TIAM2, OSBPL6, CCDC28B, STAB1, TDRP, OSTF1, COLEC12, BLM, SRXN1, TMEM243, CPNE4, ID4, SEMA6A, TLR2, GARIN5A, IFITM2, AKNA, IL13RA1, CHST3, ETV1, TCIRG1, B3GNT9, PDGFD, EDEM2, PRIM1, TRMT44, FBN2, IKZF4, RRAD, EPCIP, CDC42EP4, IFITM1, SERPINE1, SNTA1, FUOM, CPZ, PDLIM1, GLB1L, SLC7A8, SALL2, DRC11, S100A9, SLITRK1, CLASP2, CP, CTNND2, ZRANB3, LXN, SLC7A11, TANC2, NUDT16, ZNF681, STMN1, SEMA3C, WWC1, ANXA1, GDF5, THEM4, DOK5, PCDHA9, PENK, CACNA2D3, KIF22, SOX11, ZNF516, CCDC30, BHLHE40, RFLNB, LMO3, GNB5, NANOS1, PRKCQ, PDZD4, CDK5R1, LY96, COL2A1, RALB, CHD7, CLGN, KANK1, VASN, SEMA3G, TLN2, FOXM1, HLA-DMA, TMEM178B, PGAP1, RRAS2, CKAP2L, CADPS2, PSMB9, TAGLN3, PATJ, PCGF5, CDK6, POLA1, PARM1, MAFF, CCR1, FANCE, MYOF, BMPR1B, PMCH, NUDT7, PLAAT1, TMEM108, CD93, POU6F1, GSDME, DIRAS3, RAB27A, STOX2, CD44, CCNO, ADGRB3, TRIM56, NPB, S100A13, MGST2, NUDT14, HLA-F, GIMAP4, ASCL1, ZBED4, WHAMM, CDH4, PCDHB4, PPM1J, RCAN2, PHLDA2, GBP3, VSIG4, DNAJC18, ARL4D, RNF217, SLC31A2, SMAD7, ITGA6, PDGFA, HHAT, NKD2, RPS23, CA2, JAK1, RIGI, PTRH1, B3GNT2, MS4A4A, LAMA2, CA4, LRRC23, DMKN, MYL5, STOX1, METRNL, HIVEP2, PTMS, HLA-DQB1, RIPOR2, ATAT1, TFDP2, DNASE1L1, FKBP7, SFXN3, BBS12, NTNG1, CYREN, SLCO3A1, SLC4A3, PHLDA3, ELOVL7, EID3, ERMP1, QTGAL, KIAA1549L, GLRB, ZNF250, TTR, TAFA5, ZNF586, LRRC2, ATL1, C1orf115, HSPA6, DSG2, FAM89A, RHOU, PSD3, ERBB4, NQO1, HOOK1, TGFBR3, BCAT2, ST8SIA1, RRAGD, THAP9, AMH, PHLDA1, OLR1, DCDC2, TSHZ1, TNNI3, EDN1, TDRD7, FZD6, GIMAP2, C5AR1, PLXDC2, SFN, GPSM2, SPAG17, HEPH, ELAVL4, MCAM, BCO1, NPAS2, RRAS, SFRP4, VEGFC, NXT2, MS4A7, CAMK2G, KIF4A, ABHD6, RORA, TMA16, NIN, BCHE, CDKN2B, SOX6, VPS37B, APBA2, DIPK1A, CAMK1, TBC1D19, WDHD1, ENHO, PLCB4, RGS19, PLBD1, GREM1, ICAM3, DNA2, SFMBT2, RPL27A, MYO1D, STIM2, FCER1G, CDK8, NRXN1, ZFP69B, MAF, DKK3, ATP1A1, CHI3L2, SAMD13, PTPRE, FANK1, RUNX1T1, CFI, FGD1, DTL, RHOH, CTSS, LCP2, RAB33A, LRATD2, PLXDC1, ANXA3, IGDCC4, ACSL1, CALHM6, KAT6B, HLA-DRB1, GPR183, S100B, VWA5A, TPX2, RPS27A, SERP2, GALNT12, GPR161, WIPF1, CDH10, SLC20A2, SAMSN1, ACSS1, TPD52L1, CTSC, PECR, DSP, CCNE2, RHOBTB3, CD53, PRICKLE2, PFN4, SPTLC2, C17orf100, FKBP14, HHEX, FAM43A, SH3BP4, SCNN1G, BMP4, MX2, SYNGR2, STX18, DYNLRB2, BAMBI, TRIM9, SPOCK1, NUPR1, KIF3C, MTCL1, ANXA11, PDZRN3, NLGN4X, ERICH5, ARHGAP32, IFI16, BRINP3, FTH1, SLC16A3, NLGN1, P3H2, PLCD1, OLFML1, SLC7A6, GPNMB, ZIC4, STAT5A, NMRK1, YPEL2, ABCG1, CD55, STAT6, ROR1, CRMP1, SERPINA3, KMT2A, ZCCHC18, GPC2, COL11A1, CACNB2, KIT, PHLPP1, LRRC8C, SAPCD2, PDGFRB, RRM2, CPQ, PLCL2, BBOF1, ZNF106, CBR1, SLC38A11, FGFR2, MITF, GON7, DLL3, TRPM7, SMOC2, CCPG1, TIMP3, CFAP52, CAVIN1, SLC1A4, SYT17, NAA38, SLAIN1, BCAS4, CTNNA2, SETD6, LRRN3, STEAP1, PTGDS, IRX3, SLC39A4, THEMIS2, MACIR, ENPP2, NEK11, NKAIN1, PSRC1, IFI35, NUDT11, NCAPH, TRIO, SHISA6, ZFP37, MAMDC2, SPC25, SLC16A10, RIPPLY3, INSM1, TUBB3, GLCE, ODAD1, TES, SLC45A4, TMEM164, HENMT1, ORMDL2, TSC2, TPM2, ZNF577, MOB3B, GCNT1, APOBEC3G, NT5DC1, FST, SLC46A3, CGNL1, PBX1, ZBBX, FBXO16, PDK4, RARRES2, GSE1, PPP1R12B, GNG12, RSPH9, TENM2, COX19, FHIT, RNF175, PALMD, FYN, ANKRD13B, PLAAT4, CYBRD1, CYBA, MKI67, STRIP2, NCEH1, STPG1, SLC13A4, ITGA2, KCTD12, CHKA, TOX2, C8orf82, UQCC5, ZNF253, BACE2, DHX58, IRX1, PCP4, ENTREP1, PAPSS2, EPSTI1, SQOR, PDSS1, RBKS, NHSL3, SLC35F1, RGS1, ZNF519, PRR3, SLIT1, ZNF287, CTNS, PDZD8, RFTN1, GRIA2, IRF7, ACVR2B, ACOX2, ZNF785, ZNF821, DOCK8, HMOX1, PNMA2, FUT9, NLRX1, SALL3, LRFN5, APOC1, EPB41L3, ARHGEF26, KBTBD11, CSTA, JAM2, CFAP206, ABCC5, ARG2, AHRR, SLC4A8, PIK3R3, TNFRSF12A, IFI30, FERMT3, CRKL, RIN2, PLS1, ARHGEF3, APOL1, C1S, DNAAF1, STK33, RPS6KA6, CLDN1, DCLK2, PTPN9, GIMAP7, MAFB, SETD5, GRM8, ZNF670, NIBAN1, ARPC1B, CPEB4, TMEM150A, SOX17, PCSK5, CBS, CA14, THAP2, BCL2A1, DCXR, CPNE8, SLC7A3, B3GNT5, SIK1, SHC2, DAB2, SOCS2, LAMB1, PLCG2, AIF1, TNFAIP8, SGCG, HEY1, F5, NSUN7, ZNF367, CDS1, BLVRB, TENT4B, ITGA10, CCDC146, LGALS3BP, FABP7, KBTBD8, HSD17B2, TNFRSF1B, SORCS1, GABARAPL1, CIMAP3, INTS7, S100A4, VAT1L, CARD16, IFIT2, CCDC102A, CEP44, PCDH9, LRRC4, SULT1A1, SLC6A16, INHBB, CTSO, CREB5, TMSB15A, WIPI1, ADAMTSL3, HES6, GCHFR, ISM2, TMBIM1, UACA, CDC45, PIMREG, GPC5, PYGL, MOSPD1, TSPAN10, LIFR, DRAM1, HES4, KLF13, INPP4B, ARMCX4, SYCP2, PFKFB2, PSMB10, HAND2, SGK1, CPXM2, DLX2, ACVR2A, IRF1, MYADM, ZDHHC15, CTHRC1, ECSCR, ARHGAP21, PPL, AVEN, SRGAP3, CEBPD, IGDCC3, TLCD3A, TENT5C, PLAU, NDRG1, CAPN1, CTSV, RNF24, DOCK3, RELN, F13A1, CD14, NT5C2, CAPG, GLI3, EVI2B, CXCL14, LCP1, EFEMP2, SCO2, NAP1L2, CAV2, C1QB, EMP1, SPATA20, ATP7B, CCDC141, ERMN, CSRNP3, SLC16A6, CRIM1, SH2B3, OBSCN, KCNJ2, CENPH, RTKN2, OSBPL1A, LIN28B, EXO1, ZNF493, KIF1B, ZNF678, FGF9, NAALAD2, SLC2A10, HAPLN1, IRX5, TSTD1, GMFG, MYLK, C3AR1, C1orf162, TUBB2B, HCLS1, CEBPB, TOM1L1, TRAK1, EVI2A, MVP, TMEM176A, GABBR1, DLL1, CYB5R2, EPB41L4A, GRB14, RAPGEF2, CYTIP, USP53, GEM, SHFL, LPIN1, CHEK1, COL18A1, IFIT3

Column: ncomms10421-s4.xlsx-hIC1_vs_hIC3-GSymbol
Caption: Supplementary Data 3Comparison between mIC and Mb (mIC vs Mb)
Genes (529): ENTREP2, PTPA, MSH2, CCDC141, TMEM200A, UNC119, ETV5, CHAF1B, DPCD, MLLT3, FRMD4A, SNX25, HHAT, HOOK1, GUCD1, TRAF5, PHACTR2, SPRY4, FKBP10, DYNLT2B, RNF144A, POLDIP3, TEX9, DPY19L2, SEMA5A, TENT4B, PRNP, SOX1, PSRC1, PPP1R26, TPD52L1, ALKBH8, MYL5, PHLPP1, MN1, TUBB2B, PHF10, ROR1, VASN, KIF9, LRRN3, DUSP4, PRKAA2, ST3GAL1, TIGD2, HTR2C, CCDC146, SLCO3A1, DRC11, SNAP91, APLP1, FGFR2, TUBB3, FGF13, EFS, PLOD1, CEP78, CRYM, DIPK1A, CACNA2D3, DCLK2, TNFRSF11B, ITIH5, ODAD4, COL23A1, SCAI, TMSB15B, STRBP, RAVER2, ANKRD40, SLC16A6, CYB5R2, TMEM9B, TLCD4, TOX3, SEMA3G, PIERCE1, KLHDC8B, C11orf24, ZNF273, PFKFB2, PDLIM5, AKT3, CHKA, NACC2, HMCN1, SLC25A27, TCEAL2, IFT57, PPFIBP2, SGPP1, QTGAL, PRIM1, NYNRIN, SBK1, CHAF1A, DDIT4L, SLC16A10, PCDHB14, ENOX1, CHST2, GDF5, ZMAT3, PLXNC1, THRB, CREB3L4, KLHDC9, TMSB15A, XAF1, NT5DC1, PPM1H, ZDBF2, CKB, SOX9, TDRP, KIT, CAB39L, TSTD1, GPRC5B, PXDN, DCDC2, GATA6, BEX5, ITGA2, RGS20, PRTG, STIM2, LRRN2, LRRC10B, WNT5A, MYD88, PDE9A, SCIN, SAMD5, MRC2, PANK1, RSU1, PDGFRB, MTCL1, CFAP96, HYLS1, OSCP1, SYNE2, BID, PDZD8, APEX2, FAM110C, MOSPD1, LRRC1, CAMK2G, PDCD4, PLEKHG4B, TPST1, BAIAP2L1, CDH10, TANGO2, SYNE1, SLC16A2, MEX3B, METRNL, PLCL2, NME6, AFAP1, NEK2, SMPDL3A, CLDN1, RNF217, WARS1, CEP70, B3GAT3, CCDC181, TNFRSF1A, MLC1, CP, KIF1B, PMCH, ASXL3, RPGR, CPNE4, KCTD15, TUFT1, GPR137C, PPARGC1A, SETMAR, LOXL3, PBX4, PLCD1, CLIC6, PRMT7, NPHP4, ELOVL7, GALNT12, CFAP91, RSPH1, ST6GALNAC6, TUBB2A, NPHP1, FBXO15, SHC4, SV2A, CPXM2, NKD2, CTHRC1, RAB11FIP1, FANK1, DTWD2, FBXL19, DPP7, GPCPD1, CTSV, CYP26A1, FZD8, GNB5, PATJ, ME1, CDKN1A, TMEM64, RSPH9, SNTA1, MAP7, CCK, FSD1L, PTN, APCDD1, SLC16A9, TAF4B, PDGFRL, CDK5RAP2, PARPBP, NRXN3, GPM6B, TCF7L1, SFRP1, ZDHHC11, DYNLRB2, MRPL40, PDZRN3, PIP5K1B, FCGBP, ERBB4, SRSF12, SLC22A17, NELL2, TPBG, TIMP3, EFEMP2, TSPOAP1, RFLNB, HSF2, B3GNT2, FZD1, CDS1, NT5C2, KCTD1, RMI1, CENPW, ENPP2, RAB1B, EYA4, LAPTM4B, STOX1, ZNF521, POU3F2, SMYD2, LIX1, USP3, CFAP69, S100A11, CREM, VAT1L, USP54, EMC1, DNAJC15, CTNNAL1, PALMD, PTPRM, THBS4, RRAD, CCDC138, PNPLA4, CX3CR1, SIPA1, PRR16, ACSL1, CLUL1, CENPU, LRRN1, QKI, PRKCQ, COL11A1, CCND3, CGN, CCDC24, PCDH9, TMEM116, NANOS1, ANXA3, PRDM16, ARHGEF6, SYBU, MYRIP, TEP1, TTYH3, RIPPLY3, WSCD2, SIK1, LAMB1, SLC16A4, KCTD6, TAOK3, STRIP2, SULT4A1, PABIR3, ZFP69, NAP1L2, SIM2, BMP4, PIEZO1, RECK, TMEM132C, FNDC3B, TM7SF2, PARM1, PPIL2, IGLON5, ZIM2, ENC1, GARIN5A, TNFRSF21, TBC1D19, NCLN, CFAP20DC, ID4, KLHL29, SULT1A1, EFHD1, AJUBA, SCRG1, SNAP29, SH3BP4, ADGRG1, SLC13A4, PLEKHH1, METTL1, SECTM1, GFAP, JARID2, PASK, MDH1B, CGNL1, CALB1, PGGHG, SHROOM2, BMP7, UBE2L3, DSG2, PLCB4, TTR, COLEC12, ARHGAP31, OCA2, AGBL5, PLA2G15, PHTF1, ASCC2, PROS1, ENTREP1, SLC39A11, CDH3, DMKN, ENKD1, STMN3, ZNF239, BBS9, NOXA1, RASSF2, FAM219A, SERPINI1, NIBAN2, GON7, FNBP1, TMT1A, IGSF11, FABP7, ATP1B2, ATOSB, OTX2, SEMA6A, CADPS2, CDH4, GRAMD4, C4orf46, CASP1, BRIP1, EFNA1, CEMIP2, ARHGAP18, BCR, CBX6, LSR, CEP72, ENPP5, CD55, ZDHHC15, MAL2, TBC1D9, GLCCI1, VGLL3, NHSL3, EDN1, GLCE, CROCC, NR1D2, SHISA2, ANKRD37, LAMA4, HRH1, GSG1L, SLC30A10, CDKN1C, SELENON, XK, SPR, FAM241B, PLEKHA6, CSPG5, TLCD5, EML1, NDNF, TMEM164, HOMER3, DDX25, PAPSS2, SLC22A15, SHC1, RHOJ, CLDN10, PTPRZ1, HSD17B2, SLC38A11, FZD6, ROBO3, KIF21A, MYB, CHST15, PHLDA1, UVRAG, COL9A1, RND3, SEC24D, TMEM35A, CHST3, GAA, ZBBX, ZDHHC14, TRPM3, ZNF185, GSDME, CEP83, CPAMD8, DNAAF1, PLOD3, GKAP1, STX18, ADCK2, SLC6A20, CNTN3, FLRT3, ISYNA1, ZNF300, RYR3, CUX2, STEAP2, PRPH, SLC27A1, DNAAF4, GATM, CPZ, BCAS4, PPP1R18, ARG2, ATL1, AGTPBP1, ASAP2, HSBP1L1, LRRC4, SAXO6, EDEM2, SDC3, PLAU, TWIST1, SMAGP, EPB41L4A, MTMR11, SLC31A2, POLE2, RHOU, NLN, GMPPA, CCDC177, GREM1, ADSS1, TCIRG1, PLXNB1, TTYH1, MSX2, DNAAF11, NSUN7, MPC1, NAGA, GNAI2, NDRG4, ABHD2, IGF1, GCHFR, CXCL16, KBTBD8, OSTM1, STEAP1, DISP1, DYNC1I1, OSBPL1A, MSX1, RSPO3, CADM2, NR2F1, MITF, ADGRV1, TSPAN7

Column: ncomms10421-s4.xlsx-hIC2_vs_hIC3-GSymbol
Caption: Supplementary Data 3Comparison between mIC and Mb (mIC vs Mb)
Genes (574): ABAT, FAM20C, CENPV, RGS19, CASP1, CFAP69, ATAD2, CD164, DLL1, PYGL, FCGBP, TRIM22, CD300A, KIAA1549, MSH6, APOC1, HMOX1, GRN, ZNF821, TEX9, FIGNL1, CPQ, SERP2, LGMN, PRKAR2B, SLC6A16, HLA-DPA1, TPX2, TGFB1I1, CXXC4, CARD16, IFT140, LAMA4, LIMS1, ACVR2B, GAA, ZNF135, H1-10, DOLK, CD163, MAGEL2, ABHD14B, DPP7, CLASP2, PIEZO1, CFAP20DC, SLC31A2, PASK, GPR161, ATP1A1, ZNF493, SCN3A, SSX2IP, NASP, CACHD1, IFITM2, P4HA2, CDT1, KIFC1, RNF144A, GPRASP3, NAGA, LDLR, TCF7L1, LIG1, C11orf24, PRXL2C, PLA2G4C, PLBD1, WIPI1, MARCHF2, NPL, LIX1, ITGB2, RAVER2, JADE3, RTKN, SLC61A1, TPST1, TTC32, PRPH, DYNLT2B, ATAT1, ARHGAP31, CCPG1, CENPU, ELAVL4, CREM, IER3, RFC5, PLAU, CYREN, SECTM1, LPAR6, BHLHE40, GNAI1, HMGB3, LOXL3, ZNF418, NFKBIE, BCL7A, PXK, CIB1, RRAS, RFX4, BAG3, TMEM35B, CHPF2, PLS3, CEBPD, NCEH1, GPC2, TMSB15A, NUDT1, GSAP, PLXNB1, ASAP2, RNASEH2A, SLC16A4, CDK2, RELA, AURKB, RNF150, SFN, ALOX5AP, COL1A2, ZIM2, MYBL2, KCNG1, NIPAL3, SCRG1, SNX9, CCR1, TMSB15B, SQSTM1, PKIA, KMT2A, IGDCC3, ZCCHC18, NHLH1, ATG4A, ARMCX4, PCDH8, TANGO2, IFI30, GPR137C, IFI16, ZNF397, ZNF253, CEP72, ARPC1B, C1QB, PNPO, CEP78, EPDR1, SLC4A8, RAB29, SBK1, RMI2, S100A6, COCH, ME1, EVI2A, CHAF1B, ZDBF2, CYB561D2, TMPO, EXO1, SAMSN1, CHAF1A, TNFRSF1A, CENPH, RMI1, GCNT2, HES6, SQOR, MAN2B2, CDKN1A, ACSL1, KIF11, SEMA6A, SCAI, SOX1, CNTNAP1, RBBP4, TACC2, GLI2, IGSF9, CARHSP1, TCIRG1, SIL1, HLA-DMA, S100A8, MLC1, RHOQ, LAPTM5, CDCA8, LAMB2, ZNF519, PIK3C2B, SIAE, MCM7, TCTA, OSTF1, ZDHHC24, LRRC49, CEP70, NELL2, RSBN1, LRCH3, NIBAN2, ZNF586, NEIL3, FCER1G, C1S, LSM10, SV2A, AUTS2, LRP10, CCDC150, NMRK1, KIF22, PDE9A, PCDHA9, ITGAM, DLGAP5, RAB12, ZNF738, LGALS1, FNDC3B, CSRP1, CTSB, PLXND1, SH2B3, SLC35F2, GLCCI1, C1QC, NACC2, PRIM1, JARID2, CDK2AP2, ARMH4, LY6H, THAP9, PLEKHH1, NAGPA, COL9A1, FGF9, USP54, CRYM, SAAL1, QSOX1, RPS6KA4, NQO1, HLA-DMB, GLRX, CCL2, NT5DC2, MAP6, YPEL1, SCIN, CERS1, CCNB2, SASS6, DDX60, DTL, OLFML2B, RHOG, OPTN, NUSAP1, LNP1, EOGT, TOMM34, TMEM9B, CTNS, RANBP17, PROS1, NADSYN1, CKAP2, SLC25A19, FBXO31, NUDT11, ZNF775, HFM1, PKMYT1, SUSD5, CSRNP1, TET1, PARP9, GLMP, SETMAR, EMP1, TREM2, SERTAD4, NET1, LAMP2, KNTC1, CHML, MSN, LMO3, VPS37D, FCGRT, SOD2, MVP, RUNX1T1, SLC20A2, KIF4A, PBX4, BCL2A1, UBN2, DPYSL5, B3GAT3, ICAM3, VASP, CHRNA5, GPSM2, MTMR11, CAST, CNTLN, CARD19, CEP162, TIMP1, PLSCR1, HLA-B, BTN3A2, TNFRSF12A, TGFBI, CEBPB, FGFR2, TPM2, CCL4, ZNF138, LRRC8B, SRSF12, THSD7A, LMNA, IQGAP1, PLP2, SIPA1, CTSZ, DRAM1, HLA-DRB1, TYROBP, TIGAR, CDC25C, SLC39A11, SKP2, CBR1, PHTF1, SUMF1, S100A9, ZDHHC14, TEDC2, EHD4, NEK2, TMBIM1, ASRGL1, ST6GALNAC6, LEAP2, CHD7, LY96, GJC1, SLC16A3, EZH2, WARS1, CABLES2, FGF2, IFI35, ELL2, HJURP, CKAP2L, SDK2, NCAPH, OXTR, TTC9, GKAP1, ADGRV1, CHEK1, NFIC, TFDP2, DTX3L, NAGLU, RNF175, CENPF, CTSC, CCNA2, CX3CR1, MAFB, LYN, RHOC, PLOD1, NIBAN1, HRH1, CSRNP3, NNMT, GAS2L1, MCM10, DAPK1, ZC3H12C, MACROH2A2, NUPR1, EFS, PRSS23, TEP1, ZNF43, HLA-F, PSMB10, SDF2L1, SERPINB1, CCDC15, SLC2A10, SHC1, FBXW7, MEX3B, AMOT, ZNF250, SERPINA3, DAAM1, PNP, UBE2C, APBA2, SYT4, SERPINH1, SOAT1, GBP3, SPATA20, EFEMP2, CCDC146, C4orf46, CD53, TPP1, A2M, PEPD, PPP1R26, PSD3, FZD8, RRBP1, ADGRL4, PDE7A, FSD1L, HLA-E, RABGAP1L, SLC31A1, ZNF548, FANCD2, PABPC4L, CCDC77, POLD4, HMCN1, DYSF, FANCA, ZFP36, EFNA4, TMEM150A, NKAIN1, SYNGR2, TOX3, KDM5B, GLI1, VAMP8, ACVR2A, ZC3H6, EBLN2, NMI, PPP1R18, FAM114A1, CD14, SLC7A3, MEGF10, FPR1, SGK1, MYOF, PTPN4, PSMB8, CEP152, C1R, SCAPER, SPDL1, CXCL16, TRIM56, CENPE, HLA-C, ACCS, LGALS8, COLGALT1, ANXA1, VANGL2, TAF1A, MYD88, HLA-DRA, KLHL21, P4HA1, TLR2, CCDC181, SPSB2, MAPK10, SCO2, CEP44, SRGN, ARHGAP18, CTSA, DDX60L, CTSD, STARD13, FBXO5, VSIG4, CPAP, THAP10, GYPC, PPM1E, C3, S100A11, TCF19, GADD45B, PRTG, NSD2, PRKAA2, PLA2G15, SETDB1, MCM2, PTCH1, SEC24D, FBXL19, PDGFRL, COL11A1, FAM161A, DEPDC1B, TMT1A, PYCARD, SLC7A7, SCPEP1, TGIF2, TRIM45, SH3BGRL3, BEND3, RADIL, STOX2, NAA38, TDP1, MEX3A, ATAD5, FADS3, STAT6, SYNM, SLC50A1, MLLT3, POLE2, HSPA6, LPAR2, OSMR, BRIP1, DNA2, HYLS1, SOX11, PCSK5, OLR1, INTS7, LRRC17, RGS10, TAGLN3, C3AR1, ENC1, SPR, PLPP1, EHMT2, CCDC138, OSTM1, AMH, WDR76, GINS2, CCND3, XAF1, WDHD1, PLOD3
